Paper: PMC11002925
Gene lists read by software from the paper's tables and supplementary files (Rummagene). Names were converted to human gene symbols, whatever the organism studied; row order is not kept.

Column: pr3c00908_si_005.xlsx-Summary-Table_S3_Filtered_list_of_TDP-43_interactors_from_the_BioGRID_database; pr3c00908_si_005.xlsx-Full_table-Sorting
Genes (488): DAP3, KLF16, QPCTL, U2AF2, STAU1, YTHDC2, SCIN, RPL14, RRBP1, GMFB, RNF2, USP10, SNRNP70, MEN1, FLOT2, EIF4G1, DDX1, PDHA1, YTHDF2, ATXN2, ESR1, PSMD1, MCM2, PURA, WDR5, RALY, KIF20A, EIF4G3, GAPDH, DOT1L, SND1, RPL19, RPL35, SFN, MRPL22, BRCA1, RPLP0, SRRT, AP1B1, RPS16, TBP, KHDRBS2, PTBP1, RPS20, GFAP, ATP5F1A, FAM120A, ADRB2, MYH9, AGO2, SOX2, LRPAP1, DHX15, SRPK1, CSTF1, APP, HNRNPM, C1QBP, NHLRC2, HDAC6, TAF15, SART1, ZC3HAV1, U2SURP, KIF23, HELZ, PRPF19, NOP14, PDCD6, UBE3A, RPS7, EIF3H, RPS11, PSMB10, TRMT61A, EPHA2, LDHA, CUL3, H4C1, AHCYL1, SF3B1, NSFL1C, HSPA8, ENO2, MRPS22, RPS9, MRPL48, HNRNPUL1, MTREX, UBQLN2, RPL10A, RPS17, DDRGK1, WWOX, PWP2, RECQL4, AR, NR2C2, NUFIP2, ATP1B1, RBX1, YWHAE, OPTN, ACTB, STIP1, IGF2BP2, AHNAK, ATXN2L, PATL1, ZNF346, RPL8, RBFOX3, RPA3, EIF2S3, CHEK2, RPL12, CHMP2A, RBM39, SNIP1, NDRG3, VHL, TMPO, AP1M1, G3BP1, EED, FZR1, CDC5L, XPNPEP1, NUBP2, ADAR, EWSR1, KBTBD4, VIRMA, PYM1, CKB, NCBP1, TRIM31, HSD17B10, ITGA4, RPA1, DYRK1A, GET4, NACA, TSLIG3A, CEP290, RNF126, FOXC1, H1-10, SNRPC, RICTOR, TRMT6, ILF3, G3BP2, PHB1, BAG6, TRIM11, VAV1, SRPRB, NUDCD2, TUBA8, MRPS27, H1-3, RPS3A, RNF112, RPS25, NOP2, RPS14, RPS24, CAV1, PSMA3, SSB, NACC1, SNRPA1, HNRNPC, CIC, HNRNPA0, POFUT2, EMC6, HDAC4, PAXIP1, OTUB1, EIF3A, RPL9, RPL21, CAND1, SNW1, ZNF750, TRIM25, NCAM1, ILF2, RPS23, CNP, FOXA1, HNRNPL, RPP25, PCBP1, CYLD, IRAK1, DHX9, PRPF3, PGK1, NKRF, RPL28, DNAJB2, SSRP1, AGR2, RPL17, DBF4, RPL5, GATA4, KHSRP, SRSF6, MATR3, TRIP13, DHX57, PRC1, MSH2, KIF4B, DDX21, CLN5, FBXO7, SPOP, PKP1, MRPL44, GNB2, RNF10, SRBD1, CIT, NAA40, RPL32, DDX5, ARHGEF17, RPL22, DPYSL2, TPI1, BAG1, XRCC6, KPNA2, UQCRC1, DHX30, FKBP4, RPA2, UBE2E3, EIF3I, ATP1B2, RPS6, RPL11, HNRNPAB, PPP3CA, CELF1, RBM45, HNRNPUL2, RBMX, NOP58, RPS2, HNRNPA3, DDX6, RUVBL2, UBA1, HSPA1A, FUBP3, SRSF7, SFPQ, SLC25A23, RPS18, RAF1, RPL3, BRD4, BTD, CPSF1, SETDB1, EIF3B, GNL3, PML, PRKACB, APEX1, YBX3, GIGYF2, RPL23, MSI1, RPL13, RPL7A, TFE3, CHMP4C, ARL16, CDK9, PHB2, CTDSPL2, HNRNPA1, SQSTM1, SDAD1, RNF113A, YWHAZ, TTN, MRPL12, CDK4, TRIM28, ZFAND2B, CUL7, VAV3, DDX39B, UBE2L6, MYCN, RPL15, PURB, NUCLEOLIN, UFL1, BMI1, VCP, GOLPH3, BTF3, ATG16L1, RPL10, SERBP1, RFC4, CDC37, ACTBL2, DNAJB6, PLEKHA4, JUP, RC3H2, ARHGAP1, NOP16, ASPH, GATA3, FBL, PLP1, IAH1, NPM1, MTDH, DDX3X, CCNF, XRN2, SNRNP200, CORO1A, TIPARP, TSR1, SETD3, GRSF1, EXOSC10, GOT2, VCAM1, LRRC15, LCMT2, RB1, TRMT1L, CAPRIN1, ATIC, TUBA1C, DDX50, MOV10, TUBB, RHOA, EZH2, FBXO6, NPEPL1, RACK1, PDIA3, EEF1G, PRRC2A, RHOBTB1, TUBA1B, LSM12, RPS3, HNRNPD, AIRE, BAP1, PABPN1, ACE2, MYBBP1A, DSC1, CFTR, PRKN, HSPB1, ZNF746, PABPC1, ZFR, ARHGEF10L, MYC, RPL13A, METTL14, RPL26, PPM1E, MRPS34, PSMA6, GORASP2, ALDH2, PPIA, GLUL, PABPC4, NOP56, PHGDH, SLC25A5, HSPA5, AIMP2, HNRNPK, NCF2, SYNCRIP, AP1G1, MAP2K1, RPS4X, TRIM67, FLNB, GLDC, SNCA, ELAVL2, FNDC3A, MAPT, MED6, PJA1, LUC7L2, ADSS2, PRRC2C, ZC3H11A, TOP1, HSPH1, RANBP1, FANCD2, USP8, ARHGEF28, MSI2, IP6K3, RNF220, HNRNPDL, DSP, RUFY1, HNRNPR, EEF1A1, NXF1, DDX17, TEX101, CCAR2, ANLN, PRMT1, ZHX1, CUL2, SOD1, METTL3, RPL31, KIF14, GPM6A, MAP2K3, LARP1, HSP90AA1, CTNNB1, IRAK2, BIRC3, UPF1, VDAC1, RPL23A, XRCC5, LARP4, BCLAF1, LSM6, RPL6, HNRNPH1, UBQLN1, HSPA4, NTRK1, FUS, XRN1, ZRANB1, HNRNPH2, PCBP2, HNRNPA2B1, RNF4, POLRMT, DCD, RPL7, DHX36, EEF2, ELAVL1, RPL18A, RPL4, SLC25A1, FN1, MDH1, ENO1, RPSA, DIMT1, HNRNPU, NDRG1, INS, BAG2, MAP4, EIF3C, UQCRC2, TARDBP

Column: pr3c00908_si_005.xlsx-Full_table-Official_Symbol_Interactor_B
Genes (322): H1-3, ATXN2, RFC4, UBE2E3, UQCRC2, TUBA8, CTDSPL2, SYNCRIP, RPL32, TOP1, RNF2, GOLPH3, MRPL12, ELAVL2, FUS, PABPC1, ILF2, DDX17, QPCTL, DNAJB6, TUBA1B, TUBB, G3BP2, RPL21, RPS16, TRMT61A, SRBD1, PRPF19, CELF1, RPS25, IAH1, KPNA2, NCBP1, STIP1, PSMB10, DSP, CHMP2A, YWHAE, DCD, EIF3I, RUVBL2, HNRNPC, CDK4, RBM45, NOP14, TFE3, FLNB, ARHGEF28, FAM120A, MTDH, DAP3, PJA1, IGF2BP2, DDX50, ATP1B1, GRSF1, ATP1B2, DIMT1, XRN2, BAG2, STAU1, RPL14, MRPS22, RPL28, MED6, NOP2, RPS18, PGK1, MYBBP1A, GIGYF2, ELAVL1, RPL13A, H1-10, SETD3, GAPDH, LARP4, PDHA1, SLC25A23, ACTBL2, NPEPL1, BCLAF1, LRRC15, HNRNPA2B1, NUCLEOLIN, MRPS27, NPM1, LUC7L2, SART1, MYH9, MAP4, PLP1, HNRNPM, CNP, SERBP1, HNRNPU, EIF3B, TSR1, PABPN1, RRBP1, JUP, ATP5F1A, YTHDF2, SRPK1, HNRNPDL, PTBP1, HNRNPA1, RPL9, YBX3, HNRNPUL1, EMC6, EEF1G, ATXN2L, LCMT2, AGO2, RPL19, PKP1, NCAM1, UQCRC1, RPL22, RPL12, HNRNPH1, ASPH, HNRNPD, CUL2, PCBP1, RBFOX3, FLOT2, EIF3H, PATL1, GLUL, LSM6, RPL7, RPL23, TUBA1C, RPS3, HNRNPAB, RPP25, EIF2S3, VHL, RPL8, RPL6, DHX57, CORO1A, CAPRIN1, EIF3A, UPF1, U2AF2, G3BP1, RPL15, MATR3, GPM6A, RALY, TTN, PYM1, DHX30, TSLIG3A, USP10, RPSA, MTREX, TARDBP, PURA, TPI1, MSI1, CCAR2, VDAC1, NUFIP2, GOT2, ZC3HAV1, RPS2, LDHA, SDAD1, RPL18A, HELZ, GNL3, MRPL22, HSPH1, ENO2, SSB, HNRNPR, RNF126, VCP, GORASP2, HSPA4, POFUT2, FBL, DBF4, SRSF7, RNF220, ZHX1, MRPS34, MDH1, CCNF, EIF3C, PDIA3, RPL4, RPS17, NACA, GET4, YTHDC2, SND1, ZC3H11A, KHSRP, RPS7, PRRC2C, XRN1, XRCC5, YWHAZ, NCF2, RACK1, ZFR, RPS6, MRPL44, NXF1, RPL26, AP1M1, RPL23A, ILF3, SFPQ, PCBP2, ZFAND2B, HNRNPA3, TAF15, NOP16, HDAC6, DHX9, ENO1, GMFB, MRPL48, RPS23, SRRT, SQSTM1, RPS3A, ADAR, PRPF3, SRSF6, HNRNPA0, RNF10, EPHA2, HNRNPUL2, SLC25A5, BAG6, DDX39B, PHB2, RPL3, LSM12, TRIM28, HSPA8, NOP58, PRRC2A, MSI2, AHNAK, HSP90AA1, C1QBP, EIF4G1, MOV10, RPL13, RPS4X, EEF1A1, NOP56, CKB, DDX5, RPS20, SNRPA1, SCIN, RPS14, DHX36, RBMX, PRKN, CLN5, DPYSL2, PABPC4, U2SURP, RPL5, RPS9, PWP2, CPSF1, SOD1, HSPA5, RPS11, RBM39, ACTB, KIF4B, RPL7A, LARP1, DSC1, EIF4G3, EEF2, RPLP0, RPL17, XRCC6, USP8, ZNF346, RNF112, CDC5L, NACC1, RPL35, PURB, ALDH2, RPL31, DDX3X, GFAP, PDCD6, SFN, DDX21, RPL11, NKRF, PPP3CA, APP, POLRMT, RPS24, TRMT6, DDX6, RPL10A, FUBP3, NHLRC2, DDX1, PHGDH, SNRNP200, PSMD1, TRMT1L, SETDB1, RPL10

Column: pr3c00908_si_007.xlsx-Sheet1-Unnamed_8
Genes (2368): RPA2, PSMA4, UBE4B, CWC15, ARIH2, INTS12, BARD1, ILF3, LARP7, SP9, SFPQ, FOXJ3, DDTL, AFTPH, RRP36, NUDT16L1, TGS1, PTPN11, ZNF609, CTR9, LIG3, ZC3H14, PAICS, ESRP2, CCDC86, BCORL1, TFG, DCUN1D5, TRMT2A, KHDC4, PCF11, LUC7L2, LRRC40, SENP1, KAT8, EIF3J, KDM1A, HTATSF1, GPATCH8, SMAD3, MCM2, ZNF503, YRDC, TFAP4, CRTC3, LDB1, MPP1, IRF2BPL, ZNF207, RBBP4, RPRD1B, CDC5L, HNRNPL, MCM5, BAG4, PAWR, RNH1, DRAP1, SNRPA, NUCKS1, CAMK1, THUMPD3, RPS3A, CLSPN, PSMD12, MCCC1, EIF3D, LAS1L, SAP18, CREB1, RANBP3, PURB, ZNF638, MCM3, CDK9, MNX1, GTF2H2, NEK9, AHCY, CDC34, ANKRD10, PSME2, SRRM2, GTF2A1, KLF16, SPAG9, STRAP, GRWD1, RIMOC1, FOXK1, CASP8, LUC7L, PBX2, LZIC, NFATC2IP, HSP90AA1, NT5DC1, PSPC1, NELFE, KMT2C, FIP1L1, DENND6A, EIF6, TIAL1, PPP1R12A, EXOSC8, TPP2, TLK2, QRICH1, FOXA1, SHTN1, ATG4B, POLR3E, TLE3, CDK4, RIOK1, VCL, RPIA, EMSY, ZEB1, HMGN5, TIPRL, KBTBD6, GARRE1, NUP155, MARCKS, ANKRD17, FARSA, TAF8, AFF4, GEMIN5, RPRD2, ELAC2, HLCS, LTA4H, HMGB3, C5orf24, STK39, RBM3, UBE2Q1, UTP18, TSNAX, NONO, AHNAK, ATXN7L3B, TNPO1, DDX20, SYNJ2, RBPJ, PQBP1, RARS1, NFIC, UBE2C, PHF8, LSM5, PCNP, CAMKK2, CELF1, UBXN1, DHPS, ATXN1, MTA1, TRUB1, SMARCAL1, RIOK2, IPO8, ILF2, LIN28B, HLTF, KIF23, CHUK, FTSJ3, FOXF2, POLL, TCP1, LRWD1, KLC1, CDC16, RPS28, CDC123, MLH1, AHSA1, HNRNPM, HPF1, MINK1, LSG1, PNP, XPO5, MECOM, BAZ1B, DNM1L, RBM15, MAPRE2, POLD1, JUND, LYAR, CORO1C, GABPA, PRIM1, BAG5, UBR7, N4BP1, DDX39A, ENSA, SAP130, DCPH1, LARS1, PCID2, PSMD14, LGALS3, ARHGDIA, MRPS31, DIDO1, FTO, ACTC1, BCOR, CUTA, TWF1, IMPDH2, FAM222B, ASH2L, TNRC6A, PRRC2A, NOPCHAP1, NIFK, RAD51C, MRTFA, PAK2, POLR3A, NUDCD1, ACTN4, SIRT1, PSMA3, DNTTIP2, UPF3B, GLI2, THOC1, XPO7, SAV1, NUP58, ESF1, TBC1D15, TERF2IP, PBK, RPL19, SLC16A1, NT5C3B, RPS10, GLOD4, RPS23, ALDH7A1, NPLOC4, TASOR2, AMMECR1, PSMC2, XRCC4, KRT5, PLAA, BUD23, ADNP, HELZ, RCC1, HSPA1A, TYMS, VARS1, PATL1, NUP214, BRAT1, AKAP17A, IK, SEPHS1, PGAM1, TLE5, EIF2AK2, DDX51, IFT25, NAT10, RSL1D1, CHD1L, GTF3C5, UTP3, PITPNA, ZNF316, ECT2, AGAP3, BRIX1, MSI2, CKAP2, HNRNPH1, CEP350, BCL9, CAPZA1, HDGFL3, PPP6R3, POLR1C, WBP4, NAGK, GLYR1, SMARCD1, RRP1B, PLCB3, WAC, IRGQ, PGM2, GINS1, TP53BP1, ZNF385A, SF3B3, NHLRC2, SRSF7, ING3, PPP2R1A, FKBP1A, FAM120A, TIA1, PSMC5, PUF60, CSTB, PNN, NARF, RAD23A, HACD3, LRRC47, APIP, H2BC13, PRIM2, FUBP1, XPOT, CRCP, HSPD1, COPS6, PPP1R8, EIF4ENIF1, RAD21, PDLIM1, NFIB, SERPINB1, LBR, CIAO3, TEX264, FLYWCH2, CPPED1, XPC, H2AX, COPS5, EXO1, NME1, MCM10, EIF3B, HNRNPH3, SLK, MAP7D3, AKAP8L, MEAF6, CCS, SETD1A, DPP3, FBXO22, KNL1, FAM221A, IRS2, USP14, CDK13, RECQL5, TAB1, FIGNL1, SUPT16H, PSMC3, PDE12, MSH6, SNCB, USP39, TRMT1L, RBBP7, PLS3, SNW1, FMR1, ST13, DKC1, METTL16, FUS, ANXA2, PPHLN1, MAPRE1, TES, FAM111B, COASY, CDCA2, ATXN1L, PPIL4, LYPLA2, STAT5B, HINT1, SCML1, MTREX, HAUS5, SRSF5, TP53, ZNF420, LIG1, RTF2, WDR41, TELO2, YAP1, RAD23B, WDR3, KEAP1, AKAP3, CWF19L2, RANBP2, SH3GL1, EIF2B3, PWP1, RPL17, BPTF, NCOA1, MOB3A, ANP32A, DSN1, RPL23, EPS15, PPP4C, CHD8, SIN3A, ANAPC1, BPNT1, LENG8, TXNL4A, COPS4, CAD, PEG10, NFIX, DHX16, IPO9, HRNR, ANP32B, ARL6IP4, MEPCE, UBA2, TCF3, RFC4, RPL4, CAPZA2, FOXK2, KIF20A, GEMIN2, CCNB1, ATXN2, RBMX2, GATA6, TRIM33, KIN, RPL9, CSNK1E, PRPF40A, RPAP3, TLK1, ANK3, ZMIZ1, FAF2, NLE1, STUB1, EPS15L1, DCTN4, ABCF1, RBM12B, LSM11, RCOR1, ZNF687, ZC3H13, SYAP1, ZMYM4, NDRG1, SLFN11, PLRG1, RAD51AP1, TSG101, SRSF10, PPIG, ZFR, DDX11, HDAC2, CBX1, ABCE1, U2AF2, ZC3HC1, NIP7, ZNF148, RBM17, KIF20B, PPP4R3B, PROSER2, RBMX, WDR33, SNRNP48, LRRFIP1, SNRPD1, TDRP, RC3H1, SF3A2, PRMT2IP, LCP1, HOXA5, TRIR, SNRPF, ZMYM2, AGFG1, DCAF16, CARHSP1, ERCC5, UBQLN4, SYMPK, IDE, MAPK9, EIF5A, DDHD1, DDB2, RTRAF, SERPINB6, DDX52, SNRNP200, SOD1, NSD1, HDGF, GTF3C3, GPX1, CTNNBL1, SETDB1, FBRS, LDHB, CHAMP1, SNX1, CAPN15, PPIL1, NHP2, PSMD8, CSTF1, KIAA1143, KRT2, CDC37, SLC4A1AP, CPSF3, SMAD5, CD2AP, TUBB4B, NCOA3, BCL10, CEP85, COPS3, SNRPC, SULT1A1, TOP2B, HSPH1, PHAX, BEGAIN, NEDD1, C1orf198, PEPD, SNRPD3, ENO1, TTN, CDK1, RNF114, EIF4EBP1, GTF2E2, PHF14, CCAR1, MGST3, DYRK1A, ARID3A, MPI, MNAT1, MDN1, SMAP1, TUT4, TSHZ3, PPAN, TFCP2, DBNL, SPDL1, GATAD2A, TNPO3, CALM1, PSMD2, PDCD5, GTSE1, CNOT8, SCAF8, PSMD7, REXO1, LLPH, HSF1, ISOC1, MAK16, CSTF2T, BRD1, GTF2F1, PKN1, SMG7, CMTR1, RPS8, ACTL6A, RRP15, ZNF703, BCAS2, BCAT1, ZNF574, SNRPB2, RAN, ENAH, CDK5, WDR4, DONSON, EIF3E, MSH2, ALX1, SCAF4, DUT, PAXBP1, TSN, NAP1L1, RAB1B, SETD2, MCM6, AUNIP, RAD50, PSMA7, CBLL1, SCRN3, EIF4A3, WRAP53, PRDX1, PITX2, ATXN10, RCC2, MAGOHB, IPO7, NCAPG2, RBM12, YY1, CWC22, INTS9, SRPK2, SPCS2, PHF10, HBS1L, EFTUD2, PAIP1, COPRS, CWF19L1, CORO7, UCK2, CLIC1, CDV3, GAMT, TCOF1, DNMT1, ESYT1, CLTC, RNASEH2B, SNRNP40, DAZAP1, BUB1, SEC22B, MORF4L1, BTAF1, FKBP5, DHX38, RPL22, NCAPH, MYO6, ABHD12, MAGOH, PSMB1, GBE1, RTF1, LEO1, PHPT1, HOXA11, PUM1, ZNF281, PHRF1, SF1, INVS, SNRPE, KRT9, IWS1, XIAP, SSBP4, TUBA1B, SORD, THRAP3, ARL3, YWHAB, PHF23, UHRF1, SRSF11, MTA2, EMD, PGLS, ORC3, TRIM27, UCHL1, POLR3G, PFN1, TXN, NOP16, CCT2, NUP85, PBRM1, U2SURP, STAMBPL1, RAB3GAP2, TLE1, CEP152, POLDIP3, EFHD2, CTBP1, PRPF31, PGM1, NMT1, NACA, CFL1, CHEK2, SERBP1, CMAS, RFC2, MAP4, SMNDC1, GALK1, CDC23, PCYT1A, MIS18A, ZNF318, SART3, RBBP5, ANAPC7, METTL3, TRAFD1, DEPDC7, ELOA, AATF, PRPF19, BRCA2, APEX1, RNF169, TMOD3, RHEB, MSI1, RBM25, OXSR1, WAPL, OBI1, UTP14A, ZC3HAV1, HNRNPA2B1, CSK, DNAJC7, LANCL1, DHX8, SMC4, MSL1, SF3B2, CDCA5, WBP2, TUBB, ASF1A, PLIN3, PRP4K, EIF2A, BAG6, YTHDC1, EXOSC7, RBM28, CLK4, ZNF280D, NR2F2, NELFCD, AAMDC, ICE2, ABCD3, PTBP1, RPL3, AQR, TRIM25, DSTN, DAXX, BRD3, ANGEL2, RACK1, C19orf47, SMG9, FAM120B, GNB1L, ZEB2, RBM8A, RPS14, CDKN2AIP, DDB1, USP1, DDX23, ZBTB10, CAPZB, TPD52, PARP4, ACOT1, GPALPP1, WBP11, ARF3, SMCHD1, RSF1, RBM6, SPART, HMG20A, NSD2, YTHDF2, TTLL12, SKA3, RPS4X, NAF1, GID8, SF3A3, CPSF6, CGGBP1, E2F8, ZNHIT6, HMGB2, BRF1, ALDOA, EZR, HOXA10, PES1, POLA1, CTNND1, EBNA1BP2, C11orf58, SARNP, SMARCD3, MBD3, ADD1, ELF1, TOPBP1, CBX5, GTF3C4, RPS6KA5, TTK, GCFC2, TAF6, GSR, HJURP, VDAC3, DDX42, TUFM, RANGAP1, MKI67, ZNF592, UBE2S, THOC2, RNF138, PCCA, IPO11, SYF2, LIMA1, HNRNPA1, MOV10, ANKS1A, ATRX, SUN1, ADSL, RNF20, SAE1, TRIP13, RPS15A, E2F3, MYSM1, MORC4, LEF1, ADRM1, CUL2, NKRF, HNRNPR, DDX1, ISYNA1, KMT2D, RPSA, MDC1, RABGEF1, SELENOO, SNRPD2, INTS11, TRMT112, MED23, PFAS, BLM, ATN1, YTHDF3, ATP6V1G1, PCCB, HNRNPH2, RBM41, PDLIM3, GAK, GTF2E1, PAX6, RNF113A, IPO5, WRN, ZBTB21, ORC4, JADE3, COPS7B, NAXE, WDR70, NFYB, CAPNS1, PRSS1, MAVS, MAMLD1, POLR2C, SUGP2, EIF4G2, SUDS3, MYCBP, ACTG1, MTAP, KDM3B, HMOX2, UCHL3, ESS2, NUBP2, PUS7, HNRNPC, USP42, ESCO2, CFAP298, BAG2, CDKN2A, RBM15B, AKR1B1, RRP1, EIF3H, TBX1, STAT3, RPAP2, HOXD13, EXOSC6, TBP, NOL6, CTDP1, PRRC2C, ATXN2L, SUGT1, EEF2, PHF6, YTHDF1, DDX21, GPATCH1, THOP1, OGA, C1QBP, RBM47, WASL, HMGB1, PPIL3, RPA1, LASP1, SIM1, ARL15, JPT1, EIF4A2, ZMYM3, ZC3H3, DGCR8, PSMD3, CCDC50, SEC13, RTN3, PSMD1, UBXN4, DDX6, RNF25, HMGXB4, PRPF40B, CCT4, YWHAQ, FBL, PTPN1, COMMD10, CCNK, CCNH, RAE1, ERICH1, EEF1B2, AKR1A1, ZYX, EIF1, MBNL1, AKAP8, PABPN1, TFIP11, KIF2A, SAFB, HDGFL2, DHX15, MAPKAPK3, PHF3, EIF3M, MYG1, MECP2, TTC14, ADPRS, CANX, C1orf52, LPCAT1, ANAPC2, NUDT1, DUSP3, PWP2, KMT2A, IGF2BP1, MRTO4, ELL, PKN2, TDP2, BUB1B, ESD, LTV1, EPRS1, TWF2, HMGCS1, TRNAU1AP, SPEN, SDE2, SNRPB, ARID3B, UBA1, DDX59, TTC27, LIN54, CSRP2, BAIAP2L1, POLR2D, ARHGAP19, PRC1, WDHD1, EIF4G3, ACIN1, TSEN54, NFYC, SND1, PIAS3, STEEP1, SUPT5H, NAB1, RELA, PCBP1, MAP1S, ZHX1, UBA3, RERE, BLVRA, NUCLEOLIN, PARN, RXRA, CDK11B, YWHAG, TFAP2A, CNN2, PHIP, PHC3, ACOT7, ACLY, PPP2R2A, OSBP, KIF11, NCOR1, PRPF38B, LSM8, TALDO1, RIF1, NTHL1, ZNF512B, ATAD2, ZNF608, STXBP4, RNPS1, PPP1CA, HELLS, BAX, FSAF1, ZC3H4, DR1, JMJD1C, CETN2, UIMC1, SART1, BRD7, EIF1AY, CACUL1, ALDOC, TOMM40, ERCC1, PALLD, CASP2, LIMD1, UBFD1, SYTL4, GMNN, TRPS1, CAND1, SCML2, SRP54, UBE2O, CCT5, UBE2M, NPEPPS, CBX8, HP1BP3, DFFB, SSX2IP, GATA4, MPST, AIP, COMMD8, SALL2, TPR, HNRNPAB, FXR2, ASPSCR1, CDC25C, CIC, TSR1, MKLN1, KIF4A, PGD, OTULIN, PRKDC, CSNK1A1, SPTLC2, ELP2, WIZ, SRBD1, ZWINT, BID, SNAP23, CHMP4B, RPL18A, PYGO2, NOP58, UBE3A, MYL6, SF3A1, CCT6A, PRPF38A, PC, KRT14, EEF1G, RPS11, CALD1, KDM5C, PSMC4, SMARCA5, RPL8, CPNE1, MSH3, DDX17, PKM, LSM4, ZNF326, CAT, DVL3, ALKBH5, PSME1, TCF4, FOXC1, ZFP91, NCAPD3, NKX2-4, MEX3A, G3BP1, XAB2, SPOUT1, BRPF1, CCDC59, INTS3, TPT1, PDAP1, SAAL1, EIF3C, DPH1, KHDRBS1, C1orf35, MED4, MAP1B, PMS1, MTPN, DCTPP1, TNRC6B, CDK7, MYBL2, LSM3, BCCIP, BOP1, ZBTB33, PPM1E, MAGED2, MLLT10, EXOSC9, ANKLE2, PSME3IP1, RNGTT, CRTC2, DFFA, PAPOLG, DGCR6, POLR3C, ANP32E, ATF7, HEATR3, SYNRG, UBB, PPAT, TAF7, HNRNPA0, QNG1, FAM117B, HNRNPUL1, TSLIG3A, POLR2I, VTA1, H1-4, TCAF1, TSLIG3B, FKBP8, NR3C1, RACGAP1, LARP4B, HUWE1, GPS1, PRPF18, PRKAA1, GOPC, TARDBP, PRRC2B, UBE2L3, HSPBP1, API5, PRDX4, PITHD1, EDARADD, ZNF512, PIAS1, KPNA2, NCBP2, CBR1, ZCCHC3, SRSF1, XRCC1, PSIP1, CHORDC1, ACBD6, LRCH2, PITX1, POLR2E, ELP4, ZIC2, CBX2, BRD9, RPL11, OGT, DOHH, GEMIN4, XRCC5, WARS1, PARG, TSEN2, RSBN1L, OTUD5, XRN2, PMS2, RANBP9, ASNS, UBR5, NTPCR, DSP, RPS3, MED26, PDXK, RPS9, FASN, TDP1, AAAS, TMA16, SSBP3, GINS2, TDRD7, NME2, UBQLN1, HOXB6, UBTF, ARCN1, AURKB, NCAPG, UBLCP1, MED21, RAI1, EIF3K, RP9, MEIS2, TIMELESS, PCIF1, SPATS2L, KPNA6, NUDT5, RNMT, ZC3H18, ADO, EYA4, RBM7, SLU7, DBN1, COPB1, NPM1, LIN9, PRMT3, CIRBP, NUP62, ZNF644, LENG1, TOX4, EIF2S1, ZNF768, HNRNPDL, MCMBP, TOR1AIP1, LSM7, SCAF11, TPM3, MIF, ZPR1, EDC4, TEX10, YJU2, KPNA3, UBE2K, C8orf33, SEC24C, USP5, NUP42, CTCF, THOC5, ORC6, EIF3L, DACH1, SMARCAD1, HLA-C, CAAP1, DNAJC8, ADISSP, MOCS2, GNAS, CIZ1, CTTN, RUVBL2, RPS2, CHD4, DBR1, TOE1, RPP30, TAF10, THUMPD1, CCDC137, H2BC12, HAT1, NCAPD2, SNRNP70, USP28, RTCB, PPA1, BSDC1, NSD3, TCF7L2, ITPA, NUBP1, SPATA2, HARS1, PRPF4, KRT8, ZC3H15, YWHAE, CSDE1, CCDC117, CSE1L, TASOR, RBM27, CIAPIN1, DCK, GPX4, OCRL, LARP1B, DDX18, CDC27, GSE1, MAD2L1, CHEK1, FKBP4, WDR43, DLX1, TJP1, NCAPH2, FANCI, MTA3, FAF1, DNAJC9, POLK, ZBTB12, TAF15, GMPS, EEF1A1, TRMT10A, SUGP1, CDC45, SMS, SCAF1, GATAD2B, RING1, TBCB, TAF4, FLNA, CAMK4, VIM, BLTP3B, MED14, RRP8, AURKA, SMC1A, RPS12, CCP110, CCDC6, LSM2, NFIA, PURA, WDR44, SRRT, OTUB1, GSTO1, CMBL, GFPT1, SRSF4, TAF6L, MEF2D, CAST, FUBP3, CHAF1A, PYGB, NSUN5, SS18, RIOX2, NACC1, PDXDC1, SP3, EP300, LSM1, HAUS4, NASP, PGK1, PPP1R14B, TACC3, DHX9, TOP2A, SRI, ZZZ3, SSRP1, MAML1, BOD1L1, ZC3H11A, ARGLU1, NUP133, ZNF239, SPC25, NDE1, TXNL1, NECAP2, PAPOLA, POLR2H, CCAR2, PGP, GTF2I, TRIP6, HSP90AB1, UAP1, RPRD1A, SAMHD1, ANXA4, KIF1A, CMPK1, CENPH, LUC7L3, ZHX2, VAPA, FANCD2, PPM1G, ZGPAT, HCFC1, BRD4, ICE1, PABPC4, SMARCC1, GGCT, MARS1, RBM39, PRPF39, NRF1, DDX3X, USF1, ASRGL1, CDC40, DDX24, LSM6, GPBP1, TXLNG, ANKHD1, ARID2, WIPI2, WRAP73, COIL, PAPSS1, SF3B6, RRAGC, EPPK1, PRMT5, ANKRD11, CDK2, AKAP1, ADAR, MORF4L2, SRA1, CCDC97, FOXP1, CLIC4, SET, SPATS2, MASTL, ACACA, SYNCRIP, ZNF24, PLPBP, DDX50, CHAF1B, RCCD1, FRA10AC1, USP48, PPIA, EYA3, WDR77, TRIM24, KCTD12, EGLN1, BAG3, ANKRD54, SMARCD2, HMBS, PFKP, PARK7, CCT3, NUDT4, TTC1, BRAP, FHL3, TJP2, SFSWAP, YEATS2, POLA2, GCA, STIP1, NAE1, EPB41L2, PPP4R3A, SATB1, GRB2, G6PD, LLGL1, KIF2C, ELAVL1, NUMA1, FN3KRP, RPS6, NCDN, FLNB, GINS3, STRBP, GART, HNRNPLL, RAD54B, DDX47, PLEKHA1, CACTIN, NUB1, UFC1, UBE2R2, NCOR2, LDHA, PPIH, CSNK2A1, SON, NUP88, AMMECR1L, RO60, PGAM5, RSU1, PRDX5, DCPS, CNOT2, PIN1, SNRPA1, POP4, WDR18, NCOA2, BMS1, AP3D1, CUL4B, BCLAF1, TTF1, JMY, CCNE1, NUDT21, MTHFD1, DDX31, SAP30BP, THOC3, MICAL3, PCBP2, NAA10, GPHN, INTS6, RFC1, BUB3, IRAK1, PCMT1, RAB18, ZFYVE16, PPP1CC, DDX39B, HNRNPD, EIF4H, URI1, CFDP1, PDCD2L, NUDCD2, RBM42, PGRMC1, ELOB, PRR3, PPP1R7, MYBBP1A, APRT, JUNB, EBF3, NUDT3, YLPM1, SKP1, PARP1, HIRIP3, BUD13, MSRB3, CPSF1, IRF2BP1, NSFL1C, EXOSC10, ARL2, THADA, APBB1, TRA2B, CUEDC2, RBM23, ANXA6, PPIE, POLR3F, CYFIP2, BRD8, PREP, SEC61B, ZNF280C, SLTM, METTL14, CDK12, NBN, MED27, SATB2, ZNF507, SRSF2, KDM3A, ATF7IP, PNMA2, USP15, CRBN, MAZ, NOP14, SUMO2, HNRNPK, ZGRF1, MAP2K4, COPA, GLO1, UHRF2, ILKAP, UNC45A, ITPK1, VRK3, NOP2, NAPG, DPY30, TBL3, PPP4R2, RPN1, RBM20, PM20D2, DUS1L, TPD52L2, CNN3, QKI, ZNF346, PRPF6, PRDX2, PDS5A, PGM3, HDLBP, PUS1, CPSF2, RNASEH2A, RPS17, CDK2AP1, HPRT1, ZC3H6, NTMT1, ENOPH1, TAF9B, SPAG7, ZNF8, ZNF711, XPO1, SAMD4B, SH3GLB1, PDCD6IP, NAA15, SGF29, MED25, PPIL2, CLK3, ARL1, MCM4, ZNF217, BRCC3, RBM4B, SP1, SUB1, RBM5, TENT4B, CPNE3, RB1, HNRNPU, ZC3H8, WTAP, RBM38, ZMAT2, POGK, BACC1, CPSF7, PTGES3, USP19, GTPBP1, SUN2, SMARCA4, KPNA4, ANXA11, MED15, DIS3, TCEA1, KRT10, RBM45, CBL, RPA3, UCHL5, ARFGAP1, ZNF566, HDAC1, EME1, TIMM50, ANXA1, EIF3G, IQGAP1, SF3B4, EXOSC3, JUP, PMM2, TLN1, NMD3, RGS10, CDX2, KRI1, MINDY3, ZFP36L2, PSMF1, DDX56, PUM2, STAG2, ABCF2, EPM2AIP1, NANS, PAK4, YWHAH, CDKAL1, COPS2, TK1, DDX5, BAZ1A, CARM1, BRCA1, KATNA1, ZCCHC8, TRMT6, MAT2A, FEN1, YBX1, NR2C1, EIF4B, RBM22, AIMP2, ANLN, USP7, NOVA2, PHGDH, DDX46, MFAP1, HGH1, UBAP2, SKP2, EGR1, JPT2, AKT2, UFD1, HNRNPUL2, CHTOP, VIRMA, DLGAP5, AASDHPPT, CLCC1, PRPF3, DHX40, RBM26, HOXA13, VPS37A, IRF2BP2, C21orf91, NRDC, PPP1R2, DYNLL1, WDR26, DCLRE1A, SAFB2, HSPA4, KDM4A, SNF8, NELFB, NUSAP1, DNAAF5, GMDS, ETF1, CDK8, EDF1, DEGS1, SEC16A, GTF2H1, GLE1, CHMP5, AASDH, XRN1, PITPNB, POP1, NUP107, UBQLN2, CCT8, PABPC1, MYEF2, RNPEP, FDPS, RBBP6, PPP1CB, PKN3, PNPO, ZNF536, SCNM1, GNL2, POLR2B, TBCE, GARS1, SCLY, POLD3, GIPC1, RUVBL1, GPI, DHX36, TBCA, STK26, ZNF629, PPP1R11, DDX41, PRR12, SMARCC2, VDAC2, SS18L1, CWC27, EWSR1, VBP1, USP16, HNRNPA3, PPP2CA, TRIM28, FBRSL1, UBA6, TPI1, ZNF451, RPS6KA3, USP13, FBXO7, PSMG1, GTF3C2, USP36, CSNK2A2, ZNF746, PSMC6, RAMAC, HSPA9, PDCD4, RTN1, PPP1R10, NARS1, CDC20, PSMD9, REXO4, ISY1, DPF2, SRPRA, RFX1, RBM14, ARK2N, PRKAR2A, SENP6, ARID1B, VRK1, NELFA, TTC33, PEBP1, DDX55, IRS4, MPG, CKB, TMPO, ZHX3, CELF2, USP3, MAP2K3, SMARCE1, SENP3, SQSTM1, SMC2, ACTB, YWHAZ, HMCES, LPP, DUS3L, NOL9, TCEAL4, CSTF2, RBM33, PCNA, ARID1A, RABGGTB, UGDH, TPX2, DPYSL3, AKAP12, SRSF9, STAT1, CRNKL1, EIF3I, HSPA4L, OGFOD1, CAPRIN1, PEF1, TTC9C, SRPK1, TCF20, TMEM201, RPL15, IARS2, RAB14, SKI, HSF2, RPS27, TXLNA, HOXA9, NUP35, GNB1, ATP2A2, RPL7, CHERP, FAM169A, ATP1A1, SRSF3, ZMYND8, FADS2, CXXC1, LUZP1, MAPK1, CPSF4, PRKCI, PTBP2, LRRC59, DROSHA, PDCD6, CRKL, NSUN2, TCERG1, C9orf78, DDX54, TRIP12, UBAP2L, IAH1, DEK, EIF4A1, EHMT1, BROX, GSPT1, RPL18, YTHDC2, PPWD1, GTF2F2, NEMP1, ADI1, TKT, NEDD8, C5orf22, DDI2, GTPBP4, RPL6, NCOA5, BBX, RBM4, ACP1, CCDC25, SRGAP2, AHR, GNL3, SUPT4H1, PRKRA, BAZ2A, RBMXL1, ORC2, IGBP1, CDC73, XRCC6, TAGLN2, SRSF6, PDCD11, PRCC, CEP170, MGA, LMNB1, FARSB, RALY, CBX3, MORC2, PSMD11, BEND3, PSMA5, RRS1, KNOP1, SSB, LRRC42, GGA2, LANCL2, DCAF7, SLC25A5, USP10, SORBS1, RNF220, ELAVL2, POLD2, HSPA5, ERH, ZNF384, PDCL3, PAF1, SRM, MMS19, YBX3, TRIM65, MKRN2, AK2, RPL7A, NUP153, NUP98, CLNS1A, IGF2BP3, MLLT1, PDLIM5, LCMT1, MRE11, MORC3, NUDC, BRIP1, UFM1, FNBP4, SGTA, RNF214, ZNF850, ARRB2, CDC7, VGLL4, SLBP, UBE2I, PMF1, DUSP11, ERCC3, SBNO1, NVL, APOBEC3B, SEC23IP, CUL3, FLAD1, CRK, SMAD4, OGFR, KAT6A, HEBP2, JUN, BACH1, RBM10, CCT7, CDCA8, UNG, NCBP1, AS3MT, FLI1, NUP43, PSMD10, PSMD4, MB21D2, TMEM263, LEMD3, NUFIP2, UBXN7, ACACB, CAPN2, CTBP2, MCM7, MED1, KHSRP, KIFBP, LARP1, GDI2, SNCA, MED12, ASF1B, GLMN, CCNT1, MARCKSL1, NKAP, SUPT20H, NCBP3, PPME1, TRA2A, FRG1, RPF2, PINX1, AP3M1, RAB5C, NOLC1, DCAF13, POGZ, NFYA, DMAP1, RAVER2, LRRC41, JMJD6, SUPT7L, RNF2, RNF40, NRDE2, GMEB2, BRD2, GPKOW, DTL, SPR, KHDRBS3, SDCBP, ARNT, NSRP1, PRDX6, KPNB1, LSM14A, GAPDH, NOP56, INTS4, SNX3, WRNIP1, OLA1, PPP2R5D, NUP50, SUPT6H, CTDSPL2, MATR3, CD2BP2, GCLM, GIGYF2, PELO, ZMIZ2, SMU1, NSL1, RANBP1, RSRC2, AFDN, NOL8, KDM6A, DNAJA1, NCOA7, KRT1, PHF2, ACBD3, INTS13, CTPS1, OTUD7B, HAGH, NAMPT, RPL5, TOP1, GNL3L, CLASRP, FAM50A, INCENP, RBFOX2, ARF5, KAT7, NIPBL, UBE2V1, STMN1, SMARCA1, MLF2, PRMT1, HSPA8, TNPO2, SRFBP1, FAM193A, L3MBTL3, PHC2, STAU2, CLINT1, PTBP3, PLCG1, DNAJA2, DPYSL2, RFC3, HNRNPF, APOBEC3C, CACYBP, GTF3C1, CUX1, IPO4, SKIC8, PSMD13, HOXC9, NOTCH2, ZNF106, ANXA5, EIF4G1, NOSIP, RPS7, MAEA, NAA30, SLC25A3, SRRM1, NXF1, EDC3, FHL1, MBD1, EHMT2, MACROH2A1, RECQL, ZNF516, STAU1, INF2, PPP5C, FOXJ2, CSTF3, HEXIM1, MTMR1, PRRC1, RPS16, GSTM3, PELP1, UPF1, RRM1, PLK1, SKIC2, SMC3, PAXIP1, CCNA2, TRMT1, ASB6, GTF2B, ERCC4, PCM1, MAPK1IP1L, AUTS2, CHAC2, MIER1, ACTMAP, RRP12, ZRANB2, SF3B1, CCDC174, HOXB9, CYLD, WDR12, LMNA, CHD1, SURF2, FXR1, RCN1, GLRX3, PML, TCF12, ANXA7, SIX4, PRPF8, HASPIN, VCP, LARP4, ADSS2, PSMC1, GPRIN1, NOL11, THOC6, ASCC3, DVL2, PCYT2, PA2G4, AARS1, ACAT2, DPF1, IPMK, CBX4, ARIH1, ARF4, KIF22, ATP6V1H, LMNB2, PSMD6, NXN, NDRG3, BORCS6, UBE2T, PSME3, USP11, TARS1, EEF1A2, USP22
